Paper: PMC12634698
Gene lists read by software from the paper's tables and supplementary files (Rummagene). Names were converted to human gene symbols, whatever the organism studied; row order is not kept.

Column: 42003_2025_9004_MOESM2_ESM.pdf-21-Antibodies
Genes (13): CD63, MMP3, HSP90B1, CD44, SOD2, MMP9, PDCD6IP, PTK2, TFAM, CD9, CD81, RAB27B, RAB27A
